Paper: PMC9644203
Gene lists read by software from the paper's tables and supplementary files (Rummagene). Names were converted to human gene symbols, whatever the organism studied; row order is not kept.

Column: Table1.DOCX-0-Unnamed_0
Caption: Click here for additional data file
Genes (15): CCL2, CCNB1, CCNE1, CCNE2, CDK1, CDKN1A, CYBA, CYBB, GAPDH, IL1B, IL6, NOS2, PTGS1, PTGS2, TNF
